Source: Rummagene, which extracts columns of genes from supplementary tables. Genes are given as human symbols even where the study used another organism, and not in the table's order.

Genes (6): IL10 IL2 IL4 H3-3A IL6 YWHAZ
Column: animals-11-03191.nxml--Cytokine

Paper: PMC8614243
